Paper: PMC6421703
Source: Rummagene, which extracts columns of genes from supplementary tables. Genes are given as human symbols even where the study used another organism, and not in the table's order.

Column: 12859_2019_2716_MOESM11_ESM.xlsx-TableS7-A_BRCA
Caption: GBM and checked whether they encountered the same alterations in external data (Additional file **11**)  Table S7. Subtype-specific CNV and their values in TCGA and external dataset. The table show the previously reported subtype-specific CNV and their values (mean and standard deviation) for (A) breast cancer and (B) GBM TCGA and external dataset. The values were CDFs (ranged from 0 to 1) for TCGA data, log2 of estimated copy numbers (centered at 0) for METABRIC, and estimated copy numbers (centered at 2) for REMBRANDT, respectively. (XLSX 11 kb)
Genes (6): EGFR, ERBB2, CCNE1, NF1, CCND1, PDGFRA
